Gene lists read by software from the paper's tables and supplementary files (Rummagene). Names were converted to human gene symbols, whatever the organism studied; row order is not kept.

Genes (10): STK3 MST1 SP2 CFH STK24 SP4 SP1 STK26 SP3 DEFB1
Column: pone.0242675.s001.docx-0-Sample_ID; pone.0242675.s002.xlsx-Laminaria_digitata_ASV_table-Unnamed_0
Caption: and the alga was harvested in small quantities. The sample metadata is represented in **S1 Table**  Sampling metadata of Laminaria digitata-associated bacterial communities.(DOCX)  Click here for additional data file

Paper: PMC7688147
